Paper: PMC4728380 (part 3 of 3)
Gene lists read by software from the paper's tables and supplementary files (Rummagene). Names were converted to human gene symbols, whatever the organism studied; row order is not kept.

Column: ncomms10153-s5.xlsx-All_peaks-Unnamed_18
Caption: Supplementary Data 4Results of the ChIP-seq experiment with c-MYC antibodies
Genes (1764): FKBP5, MXD1, ZNF648, ATP8B1, EFCAB11, CASP8, ALOX15B, THRA, IL6ST, EVC, BCL3, HJV, DNAJB2, ZNF521, CDC42EP2, RGS9, SMAD7, ITPA, ELAC2, PCF11, TXNIP, ANKRD40, PRDM15, IMP3, RPS29, FGGY, RUNX3, GTPBP4, ZNF552, ADCY4, IFT38, CORO1C, FXYD3, NFAM1, DIAPH1, TK2, PNPO, MTHFD2, CATSPERD, IFITM10, CCDC6, JAK3, NSG1, CDKN1A, MBD3, GADD45A, BOC, ZNF251, GNAI1, IPO7, EIF4A1, PPP2R3C, CLNS1A, RPN1, GALNT2, CTSH, POLD1, DRD1, ZNF217, ATP5MC2, ARRDC2, PHLDA3, PCID2, POMT2, FMNL2, CFAP251, ITPR1, XDH, PLB1, FDXR, COL6A1, COL5A1, SNTG1, RPS14, NACA, NEDD9, SH3RF1, ANKRD33B, CYTH1, MCHR2, DUSP2, AHNAK, RIOK1, PDIA5, RASA3, FGD1, TMEM184C, ARHGAP22, GATA2, NR3C1, ACOT7, TDRP, HM13, POU2F1, DPH5, ORAI3, RAB11FIP4, ZPR1, CEP68, ESM1, TUBGCP3, CELSR3, GTF2H5, RHOT1, DNPEP, LFNG, RYBP, ITGA5, DCANP1, PTK2, DDX1, SLC39A3, ZNF202, GRAMD1B, ETHE1, FARSB, COL6A6, IP6K2, MGA, GCLM, DHODH, GK5, RPL18, CHMP6, TENT4A, DNAH1, STYXL1, THOC1, CSE1L, LRMDA, PDLIM4, RPL39, NUMBL, HMGA2, ANKRD2, HNRNPH1, ZNF469, SOD3, STAT1, TMEM168, TARS2, TIMP3, PRKCE, GRPEL2, SRSF7, NFE2L2, ZNF608, ANAPC10, RPP40, RPL10A, MTERF1, PDGFB, PRKAG1, SOWAHB, P4HA2, SEPTIN9, TMEM17, EIF2A, RPL36A, ZRANB1, HNRNPDL, MKLN1, FRMD1, NFATC4, MYRF, CALHM2, EGLN3, AP2A2, HSPB8, SELENOH, STAT3, PPL, MTMR10, TRA2B, GLOD4, PPCDC, FST, FAM50B, PROK1, NXN, TMC1, TRIM55, KSR2, DDX19A, GBGT1, PSMB3, HSPA4, GPC6, NIPAL4, BCAR3, ACTN1, TAF5, CFDP1, NRP2, RIPOR3, FMOD, NOP2, PHLDB2, MRTO4, TOX2, PPP1R3G, C11orf58, ZNF331, ADAM12, MSL2, TSPAN11, AKNAD1, SPG7, SRSF1, GTPBP3, STC1, ACR, ATR, SPP2, EED, SLC25A39, P2RX2, ZNF703, SCUBE1, SRC, CCND1, CCL26, AHCY, MAN1C1, MRPL43, PACRG, ARID1A, SLC25A45, CST2, GLI1, RNF44, SLC35D4, TFAP4, SCOC, NUP205, PSD4, FAM78A, PHLDA1, CNOT10, ITPR3, DCAF1, CPN2, LARS1, ADORA2B, LY6K, RPL22, TSSK6, SPATC1, GRB10, HHAT, RFX1, LPIN1, MPP7, COL1A1, CRKL, IMP4, TMCO4, VWCE, ANO4, GYPC, FSCN1, TSEN2, DUS3L, CAMTA1, MMS19, WWOX, CYP11A1, CACNA1C, EIF3B, WARS2, IFNGR2, EMP3, NARS1, NDUFS7, CRABP2, UBE2I, TCF7, RDH14, STARD9, AGL, CTBS, TJP1, RASGRP3, CEP162, GTF2IRD1, CTDSP2, PTGES3, SYT5, BCOR, SERPINB9, MTHFD1L, TUBA1C, RHOD, CYSLTR2, ADGRE2, ETS1, MTCL2, METTL1, SLC2A5, THBS2, TRNP1, SFXN4, FOXL1, RPL37, CARNMT1, GLDC, TIMM29, SAP30BP, NCR3LG1, SLC28A3, TRIM69, SFXN3, ZNF573, ALOX5AP, MPZL1, GNG7, RAD51B, RARS1, RAB4A, ITPKB, RPL37A, CDC42EP4, SLC4A7, PIP4K2B, TBC1D1, KIF2C, PPP1R3C, INO80, CRYGN, DPP9, NIBAN2, HBA1, ITPRIPL2, RPS3, PGAP1, SDC3, FHOD3, PTPRB, ICA1L, BLCAP, GORAB, RLIG1, GTF3C6, GRN, ZNF790, RPL36, APBB3, ZNF239, GMPR, LUM, PAQR7, HSPB6, PRRX1, NPC1L1, RAD23A, OR4F6, EXT1, ANK1, PFAS, TXNRD3, PLCB1, SORCS1, SMAGP, ZNHIT2, KCTD3, KIAA0232, SERPINF1, RPL17, MAFK, MEF2A, MID1IP1, DHX33, CENPV, ASS1, SIRPA, REPIN1, AKIRIN2, DSTYK, WDR83OS, CDK4, TBL1XR1, MRPL54, CARD16, RNF41, NFIC, UPF3A, H1-0, SLC25A32, SLC22A4, RGS3, RACK1, GNA15, RAB10, GET4, MATK, RAB42, STAMBPL1, NUDCD3, SQSTM1, ADGRA2, PTDSS2, LDHA, SLC12A9, DNAJC15, MED15, SF3B6, SACS, COL4A1, PRPF19, HBE1, TRIP6, ETS2, ATP11A, IARS1, MAML1, OXTR, PARP1, EGFR, TEAD1, CACTIN, STAG1, CPLX1, ESRRA, PSME3, LGALSL, SLC16A3, PVR, SMAD6, LAT, PRCD, LONRF2, SLC6A6, PTN, DCP1A, RELL1, GPN3, NEK10, SLC25A10, DHX8, RPL23, MED30, PIEZO1, MTUS1, ITGB1BP1, C14orf132, SCLY, CTH, ARL2, DST, UBE2D2, CRIP2, DYNC2I1, PUS7, MAPKAPK5, PSD, UBE2Q1, FADD, PWP1, STK10, CTNS, TGIF2, SHANK2, UBE2G2, TNRC18, RPS11, ANKRD11, PDE4D, ITPR2, KLF16, AHNAK2, KANSL2, MED26, EML1, DIMT1, EPB41, POLD2, BEAN1, HCFC1R1, NRBF2, RANBP2, NRROS, TGIF1, NEK11, PRRX2, TMEM106C, SIN3A, RPH3AL, RTN4R, MTNR1B, MAP1LC3C, ZSCAN20, MDH2, MADD, CXCR4, LAMC2, LARP1, GFI1B, MESD, HSPD1, TMEM14C, RPS18, TMEM120B, PIK3R1, NOL7, GPATCH2L, HNRNPF, FLT1, POU2F2, LDLRAD3, CCDC57, ATP6V1F, USP46, FAM20A, HS6ST1, STEAP3, METAP1D, SLC25A22, AMOTL2, NUF2, FNIP1, LONP1, MAP3K7CL, DCLK3, RCCD1, EEF2K, MRPL21, TELO2, FAAP20, EIF4E, FTL, FOXP2, MYBBP1A, TCF7L2, LMNTD1, HIC1, SF3A3, ACTBL2, FKBP11, USP2, SLC67A1, THAP4, EGR4, RPL7L1, SLC22A23, GSN, ZBTB44, RNPS1, PGK1, PRR5, SNRPD1, SH2D5, ASB2, TOB1, SPATA12, OAT, ABCF2, COL18A1, RRP8, SPATA2, TMEM107, PITPNM2, ANKDD1B, PLK3, SLC35F6, DOK1, TPP1, GABPB2, RPS8, DUSP4, CLEC3B, PNMA2, STAT6, ZNF583, RPS16, CD55, LDB1, NREP, AMD1, ACBD6, C1D, CDX1, LMLN, ARHGAP12, NOC3L, PFKFB3, GTF3C2, XPO6, GAP43, PLSCR4, GOSR2, HAS2, UTP11, TMBIM1, PLXNC1, TUT7, LPP, BDH1, EMP1, SMARCD3, JARID2, LZTS2, PTPN3, ALDH2, ELP3, NR1D1, PREPL, CISH, KDM2A, PLPP1, CXXC5, CDC42EP1, NOTUM, TICAM1, BPNT2, SPATA31D1, PYGB, KCTD5, LRRC32, CIAO3, POLRMT, TACC1, SPIN1, VAPA, NUPR1, NT5C2, CLEC11A, SPRY1, MICALL2, KCNAB2, BTBD9, SPG21, IRF2BPL, RASEF, UBXN8, ANAPC7, EIF5A, SPRY4, HES6, HEMK2, ALCAM, TRIB1, RBM28, APOC1, CLK3, ZFP64, IGFBP3, EPRS1, MLST8, MOV10L1, SH3PXD2B, CELF4, DEPDC5, G3BP1, SYS1, ZNHIT1, CAMKK1, NRN1, GTF3C5, HNRNPU, GEMIN5, TWIST2, RAVER1, LHFPL7, LMX1A, ADM, APEX1, GABBR2, GRIA3, MC1R, TMPRSS9, RUNX1T1, GDF15, LOC728743, DGCR6L, MPHOSPH10, CD320, ERCC1, DNAJC2, FOSB, CA4, ZBTB40, NOCT, PLEKHG6, AP1G1, HLF, SLC1A7, BMF, PIGT, RBM3, SGSM2, BACH1, TBC1D21, OSGIN1, RCC2, TRPC4AP, POLI, C17orf67, BLM, YBX3, MAD1L1, ELOVL6, FOXP4, ASB7, HPS6, PANK3, MRPL48, HECW1, CLYBL, PDXK, SUCLG2, LTBP2, SNX5, MRPL23, DSEL, OLFM2, TRIO, SHBG, RAN, FLRT2, GPR153, SLC27A5, FUS, TCEA3, MTURN, MCM5, NENF, RSPH3, RIMBP3C, CWF19L2, SRXN1, SLC3A2, HS3ST3A1, MMP2, TTL, PSAT1, PGAM1, DYNLT4, COXFA4, NOB1, ADAM28, SSPN, ADARB1, BHLHE40, CYP26B1, PLD6, ALS2CL, CYP2R1, PA2G4, KLC1, RPL29, SPCS3, XRN2, SOX8, ZIC4, OSR1, PRMT1, PI4K2A, ARHGEF2, SLC35A4, PITPNC1, FOXRED2, CCDC86, MT2A, RTKN, CIPC, INHBA, ZNF843, PSMB1, PRKAG2, UBE2F, TESK1, RBMS2, OVCH1, MCFD2, TMA16, SPTBN1, MTF2, HIRA, PTPN1, RPL34, SNX32, KIAA2013, SURF6, DAB2IP, DIDO1, SYNPO, NGF, MPG, TNFRSF19, ARHGAP23, HES2, PARD3B, SORL1, AATF, TP53I13, URI1, FOXF2, ZZZ3, ADAMTS1, ITGA6, PDXDC1, PAICS, KIAA1549, MMD, MXI1, TGS1, RNH1, MRGPRF, UQCC6, ABLIM1, PIN1, CFAP97, THNSL1, SH3BGRL3, FBLN7, CLEC16A, VAPB, NDUFAF4, GTF2A1, MRPL1, EPB41L2, NNMT, OLIG3, THOP1, ADGRA3, FGD2, SCAF11, ZFP36L1, UCK2, MTHFD1, MSTO1, TOMM34, DIRAS1, TSSC4, ZCCHC7, ST6GALNAC6, SEC16B, FOXJ1, CYP26A1, MAP7, CLDN14, RBM43, YBEY, BRI3, SS18, PLA2R1, NAA20, MAT2A, CREB5, CTSK, AMZ1, TBC1D2, ZFAT, CSRNP1, MYO18A, HEXIM1, FHIP2A, ECHDC3, PRL, SLC25A51, MDH1, TGFB3, BMERB1, AHSG, G6PC3, DAAM1, BTN3A3, FIBIN, CDK6, LOX, BCL2, EXTL1, E2F3, SGTA, KIF13A, GATD1, PRR7, SFRP1, NAV1, CAMKK2, POLE4, MBLAC2, ZNF354C, HERC6, MB, RPLP0, HDAC4, GOLGA6L7, MAGOHB, MARCKS, ARRB1, FAN1, B4GALT2, PANX1, ATG16L2, FDX1, OTULINL, TNNI1, CCDC80, CCDC112, C1orf226, EXOSC5, ABCA1, HUS1, GLI2, ATAD3B, CXCR5, DCAF7, LYZL1, PDGFRB, BCKDK, STRN4, ZNF628, IFI16, PPID, BCCIP, RNF24, PDE12, PPP1R35, TUBA1B, NR2F2, LPGAT1, DZIP1, KIAA0930, CLCF1, SPHK1, COLEC11, KATNAL1, YWHAZ, TIMM13, COL13A1, NXT1, PRDM1, SSX2IP, TSPAN2, NABP1, AQP11, CDK5RAP3, CDC7, NUCLEOLIN, COL6A2, MRPL20, AHR, LOXL4, GDF10, ZBTB4, ST3GAL4, AIF1L, PSEN2, ERLIN2, PDE7A, ITGA1, SUPV3L1, MBNL1, THY1, SPRED2, BCAR1, PRMT5, CTHRC1, PTPRH, IPO4, JAG1, HES1, KCNJ15, LPIN3, HSF2, NR1D2, AK2, TIMM22, DDHD1, DCAF17, PSMA5, PUM3, TAS2R1, EIF2AK1, ROR1, TYSND1, NBAS, NLE1, MGAT4B, SIPA1L3, RPL35A, SCAI, DOC2B, CCDC149, OSBPL1A, VASH2, ESR1, ARL1, BEST4, SETD7, AIRIM, TNPO2, LIPC, EIF2B3, ACTL7B, LCT, UTP20, NCBP2, GRK2, SLC7A5, JADE2, GOLPH3, SMAP2, NFIX, FGFBP3, MYH9, SUFU, AGFG2, TMEM72, RGS4, ZFP36L2, NOLC1, GSE1, PCIF1, UBE2V2, EHD2, PSAP, SH3BP4, YAE1, CPEB4, PLXNA4, KCNN3, MDN1, PTRH2, POC5, ARRDC4, SLC39A11, GOLGA5, PLAU, ZAP70, AGXT2, FABP5, FZD7, ZNF529, ZNF165, DPH1, TMEM248, TRIOBP, SPDYA, SPEG, FABP6, ZNF20, TNFSF4, PABPC1, SYNCRIP, PLXND1, EMILIN2, TMEM263, ANGPTL4, MRPL37, YBX2, CFAP184, LMTK1, PPM1A, U2AF2, RALGDS, LRRC58, KAZALD1, GRAP, FOXK1, ROPN1L, SECISBP2, ADIRF, GLMP, AQP9, AEN, PLTP, COX20, RIOX2, LAMB2, MYO19, NKAIN3, SSTR1, PRKCZ, MICAL2, OSMR, TNS4, UBP1, TMEM270, CCNL1, FBXO31, IQCJ, GPATCH4, MDM4, VASN, TNP1, KPNA1, ZBTB35, UFSP1, GABARAPL2, SARDH, NUDT5, SLC46A3, HEYL, KLHL18, KLHL31, PGF, TEX44, USP10, CHCHD4, DNAJB6, NME1, GSK3B, GNL3, NXNL2, TRPV4, GTF3C4, WHRN, ARF6, TSC22D1, ADAMTS14, SMYD2, PTH2R, MANBAL, KLF2, E2F5, NARS2, TNS3, PTGIS, CCDC200, SCN4A, GPC1, PHLDB1, TMEM147, SH3GL1, KAT6B, ZNF3, RFX2, NIT1, STPG4, NOL12, EARS2, TRUB2, TMEM184B, RPL5, RUNX1, TXNDC5, SMIM18, LTA4H, KLF4, GPR156, CLXN, RIN1, RPTOR, MAP2K3, LAG3, SLC14A2, CCT3, LRFN3, DPEP1, FAIM, IGHMBP2, LUC7L3, RPL22L1, CTNNB1, KDM4C, FBL, KCNG1, LAPTM4A, ADH1C, PKD1L2, YTHDF3, RSL1D1, SLC25A37, ZBTB38, SPHK2, C12orf71, PCBP3, NMT1, NPW, COLGALT2, TTYH3, ZCCHC10, TRMT44, AEBP2, MEGF9, SIGLEC15, TMEM273, WDR36, STARD13, SLC38A4, AFAP1L1, BCL10, SIX2, SMIM20, SCAND1, GOLIM4, IRF2BP2, MCC, NOG, EDC4, ULK3, KRTAP2-3, STK32B, HOXA10, SMARCAD1, ZNF485, UMPS, ADGRF1, C1QTNF1, ASXL2, CYB5B, CATSPERG, ABCC10, PCCB, SIRT4, CABLES1, TBCC, MYC, GALNT9, APOLD1, RUVBL1, HTRA3, PRSS38, MBL2, RASSF2, ELOB, CCR3, TSN, AMN, SETDB2, SNX33, DHX34, TUBG2, CDC123, ARL4C, RPS15, TRIB2, RNF207, RABGGTB, KLF6, PLAC9, RUNX2, RWDD1, POLE3, PRR15, CIART, SEPTIN5, EPS8L3, CCBE1, SLC16A1, MTAP, SEMA5A, ELOVL7, RASGRF1, FBXO7, HNRNPL, CSDE1, INA, ADAMTSL1, FOSL2, ANGPTL2, BUD13, TMEM98, FEZF2, SPIRE1, MYEOV, KCTD1, ADAT3, NAA38, PPP2R2A, APRT, CPA1, MYO10, KCNU1, MRPL42, CLIC5, RNASE12, ZNF580, ADGRL2, TMEM204, NEDD4, OAF, CNBP, L3HYPDH, PCOLCE, NFKBIA, TRAM2, TFB1M, KCNMA1, SDR39U1, SLC7A4, ARHGEF16, DUSP5, PCYT1A, MAP4, METTL27, MIDEAS, AGO2, SEC14L1, DNAJC6, FGD4, PARP3, MON1A, PTDSS1, ICE1, PTPN14, MROH5, AIMP2, TUT1, THSD4, GDNF, SPRYD4, KDM6B, HMGA1, HHIPL2, OR2B2, TSKU, GSTT2, NOP16, CYP2A6, UBAP2, HEXD, PPIB, KATNB1, FNBP1L, RPL27, PPIA, CAPZB, IER5, ZHX2, PRPF4, LARP4, GFRA2, C15orf40, SCHIP1, LGALS3, TCL1A, PXDC1, DCHS1, ARL15, FAHD1, STK17A, PHB1, WNT2B, PEMT, ECE1, CCN4, CREB3L1, NCOA1, PTEN, HCAR2, FOXE1, GGA2, LPO, CCDC12, SLC19A2, TBCE, SLC39A10, DDIT4, TSHZ3, CREB3L2, GNA12, PAXBP1, SCFD2, ATXN10, SMURF2, RPRML, HSPB1, EOMES, MMAB, EEF2, RAB11A, IL21R, XCR1, ACBD5, HSPA9, NAT10, ANO6, CREG2, GRK5, HSBP1, NAV2, BNIP1, TKT, PSG4, GPRC5B, POLR3C, SP3, BMP1, ABCC4, MISFA, GLUL, HDGF, PID1, NDUFAB1, NSMCE2, EMX2, AP2S1, DUSP7, APMAP, CTU1, CYB561, KLHL21, RSL24D1, HSP90AB1, HRH1, PTK7, EPHX1, SERBP1, TMEM71, ABCF3, MRPS15, HPDL, LMO4, SMARCA4, TRABD2A, DUSP1, SACK1C, TPD52L2, GSDME, MXRA7, B3GALT2, ANKH, DDX21, RNF175, SERPINH1, PTBP1, GNGT2, HK2, PSMD12, CLN6, FBXL4, GALNT7, NEK3, LRCH1, TAF1B, AZIN1, CLIC6, CD44, CAV2, GJA1, BDKRB2, XPO1, HNRNPR, S100PBP, THEMIS2, UTP3, RPS15A, THADA, SULF1, GREM2, MRPL3, GSDMA, FKTN, PNPLA7, JUN, SP1, PHC2, SLC2A1, CD109, MAFB, CHDH, LIPH, NCS1, BSG, NEURL1, CEBPD, RPTN, SMG6, DPYSL2, UQCC4, CYP27C1, RFPL4B, SMAD3, ZNF839, GLRX2, SNN, IFRD2, PPTC7, CHST12, FANK1, MXRA8, SLC9A1, SERP2, HSPG2, PES1, FMN2, C3orf70, YJU2, PPM1H, SLC2A4RG, GJB3, PAQR5, NDEL1, AMIGO2, ADAMTS2, KDM4B, RGMB, HPX, SLC1A2, HIF1A, CST4, NPR3, PARVA, PCNP, KIF26B, CD83, AMPD2, MLLT10, CLN8, RECK, CNNM1, EEF1A1, SMIM12, PLXDC1, MTRF1, FKBP1A, URB1, GABPB1, REXO4, MAGI1, DRC8, ASIC4, MKX, BAG3, SMIM3, PDZD9, SDCBP, OTUB1, TBC1D22A, DLC1, USP36, SMARCD2, FANCF, PSMG4, ZNF438, CFAP410, APEH, SPAG7, PPP4R4, SLC12A7, VPS37B, ARFGAP1, TSC22D3, CARD10, PARP16, ST3GAL5, TMEM164, MAP2K2, NDC1, HIVEP2, NKPD1, TSPAN4, OPTC, EEA1, PLA2G4A, PTH1R, C1orf122, SLC16A7, AVPI1, RAD50, CCT5, HSF2BP, ITGB5, MRAS, PRLR, AKR1B1, VPS51, SLC45A1, E2F7, BBC3, SMARCB1, TMEM33, CCN6, P4HA1, RRP12, GTF2E1, CSNK1D, YBX1, AHSA1, PNPLA3, CBLB, SFN, PKDCC, GALR1, ARL10, ZNF250, TCOF1, SASH1, GTPBP10, NDUFAF6, ZC3H10, PLEKHM2, LRRC74A, CASC3, AKAP10, RPL18A, MPDU1, HMOX2, MSX1, PAK1IP1, NRAS, NANOS1, TMEM244, XYLT1, ZFPM2, PTGS1, NOP53, POLR1A, GAPDH, PPIH, QTRT2, TSLIG3A, AMZ2, TOB2, EIF2B1, C2CD2L, LYZL2, SCD, ATP5F1A, KCNQ5, COL24A1, EIF3D, WDR74, NGFR, TLR5, CFAP20DC, SPARC, NMBR, ZBTB45, UCHL3, TFPT, DOCK6, SF3B3, NSD2, RPS23, NUDT1, TMEM217, ANKRD30A, LYRM1, ARID3A, ALPK1, CD63, INTU, NME6, PLAC1, CRACR2A, IDE, KIAA1755, FAM149A, XBP1, HYDIN, NFIL3, SEMA6B, ZNRF3, CHFR, CIZ1, COPS8, LYL1, AKR1C2, ZNF706, POLR1B, GPX1, RND3, PPAT, E2F2, GCNT1, APCDD1, CAD, RPL6, SLIT2, PNO1, CREB1, ATP2B4, CLIP2, GPATCH1, ID3, ZNF785, PPIF, NEFL, NPM1, ENDOU, SCGB1A1, ABLIM3, YDJC, PARN, UTP25, SPTY2D1, RPL23A, LGALS9, CLINT1, FER1L6, AARSD1, FANCA, ARHGEF7, CITED2, ZDHHC7, RAB33B, EIF1AX, ATXN7L2, KCNJ6, SH2D6, PSCA, WASF2, NTPCR, ATP6V1D, TRAF3IP2, SRP19, H3C1, TJAP1, SLC25A26, YIPF2, EIF4EBP1, PRPF6, SLCO4A1, PTGFRN, HIBADH, FKBP10, KRTAP2-4, SUSD6, PEBP1, TBL1X, CCDC85B, THBS4, PLXNB1, MNT, DISC1, CENPA, PIGL, ZMYND8, VSTM1, HMGN2, CHI3L1, RPL24, POGK, EBNA1BP2, FAM216B, AKR1A1, PYURF, NFATC2, TNK2, ZNF747, CROCC, COL6A3, ABHD5, HEPACAM, MRPS23, LATS2, SGIP1, CYB5D2, ARFGAP2, NUP35, LRTM1, SVIL, LRP12, ZC3H12A, ZNF395, OSGEP, MAP3K1, INSYN2A, PLCB4, MRPS22, AP5S1, H2BC21, PRR14L, FAM167A, CMTM7, SLC24A2, VPS4B, DUS2, ELAC1, MARVELD1

Column: ncomms10153-s5.xlsx-TSS_3kb_plus_RNAseq-Unnamed_15
Caption: Supplementary Data 4Results of the ChIP-seq experiment with c-MYC antibodies
Genes (340): LARS1, PLAU, NUDT5, H2BC21, LOX, TMEM263, AKR1A1, SLC25A39, ZNF573, MRPL1, SPHK2, AIRIM, U2AF2, ETHE1, CCT3, TRIOBP, DIAPH1, UBE2D2, ZCCHC7, SFXN3, UBP1, FMNL2, DCAF7, GTF2IRD1, IFRD2, ANAPC7, LDB1, MBLAC2, EEA1, PDXDC1, INO80, MAT2A, GPN3, MMS19, NOCT, STAG1, BLCAP, PEMT, UTP20, ADGRA3, GALNT9, ABCC10, ZBTB40, AHSA1, DHODH, HBA1, FAIM, NFATC4, EARS2, PDLIM4, TJAP1, TRPC4AP, PEBP1, ARL1, FABP5, MTF2, REXO4, RPTOR, TFAP4, CCDC12, TMEM168, IGHMBP2, SRSF7, POLI, PWP1, SH2D6, CASC3, AVPI1, IMP4, GET4, CNNM1, RAD23A, RPS15, RPS8, NIT1, RPS29, VWCE, TENT4A, ABCF3, NR1D1, KRTAP2-3, HNRNPF, PLK3, TRIB1, SMARCAD1, MRPL54, SLC25A22, SERPINF1, AK2, PPIA, RASGRP3, CABLES1, CTHRC1, PES1, MSTO1, ZNF20, GBGT1, TIMM22, B4GALT2, SNRPD1, HK2, SPDYA, PTRH2, POLD2, STAMBPL1, CTSK, SLC39A11, MRGPRF, SPHK1, ANKRD40, ITPRIPL2, TSLIG3A, WNT2B, CCDC86, CALHM2, SGTA, ACTN1, IARS1, TGIF2, SLC4A7, TRIP6, SPRYD4, KCNQ5, RPL18, DUS2, PRPF6, WDR74, ANO6, GDNF, CD63, CDC42EP2, THADA, MID1IP1, SIGLEC15, MAFK, RPS23, BCKDK, STAT6, EPRS1, KLHL18, CIPC, SPG7, NLE1, RPL10A, AKR1C2, CCDC80, TMEM164, TOMM34, SMAD3, CHFR, EPB41, MBD3, PCCB, TNPO2, SLC16A3, MDN1, APEX1, DDX21, PPP2R3C, CRACR2A, GTF3C6, SPATC1, NEURL1, NPM1, TRAF3IP2, LONP1, NAA38, RUNX1T1, CHCHD4, KCTD5, NFKBIA, PDIA5, ARRDC2, CDC42EP1, CLEC11A, TESK1, ZNF583, BNIP1, CAD, XPO1, MXD1, PAICS, NME1, ADGRE2, EIF4A1, TBL1X, HPS6, PABPC1, EXOSC5, RPL18A, THNSL1, BEST4, PRPF4, MRPL42, HOXA10, NAT10, ADCY4, MYC, CAMKK1, PTGES3L-AARSD1, NOP16, MXI1, E2F5, TTL, RSL1D1, TSPAN4, BCCIP, HMGA2, PAK1IP1, BHLHE40, NOLC1, METTL1, ASS1, ZNF3, NME6, OSGIN1, RPL29, HSPB8, SLC25A10, FKTN, HRH1, DEPDC5, HCFC1R1, FGD4, TSN, MSL2, RNPS1, MATK, STARD9, RPL6, MXRA7, ADGRE5, DIDO1, PPP1R3C, PRPF19, GJB3, RPP40, HMGA1, BUD13, SH2D5, MTERF1, CIART, SLC25A45, ARHGEF7, YJU2, KLHL21, MRAS, KATNB1, GABPB1, AMD1, PSME3, NPW, GRPEL2, RCCD1, CLN6, G6PC3, UTP3, CTU1, RPL27, UTP11, SMAGP, PLTP, PFAS, SPAG7, CAMKK2, DCAF17, CRKL, TIMM29, SFXN4, BTN3A3, SUCLG2, ST3GAL5, ESRRA, PREPL, PUS7, NFE2L2, HPX, GLRX2, AZIN1, DUSP2, SH3PXD2B, MRPS15, TBCC, ABCC4, ATXN7L2, POLD1, HSPB6, RIN1, DISC1, NUP35, STAT3, PIGL, IFT38, CENPA, KLF16, MTHFD1L, RTKN, FAM149A, AIMP2, YDJC, AIF1L, KLF6, URB1, OSBPL1A, SUPV3L1, TMEM33, RPLP0, IRF2BPL, CSE1L, ZMYND8, MAPKAPK5, DPH1, GPX1, FAAP20, PPIH, ITPA, PDE12, DIRAS1, ZNF239, PRMT5, PRKAG1, CLYBL, MYBBP1A, RIOK1, MDM4, REPIN1, ZNF843, GPATCH1, HSP90AB1, NEK3, MAP2K2, TMEM204, PTPN3, TIMM13, HSPA9, TELO2, WDR36, MPHOSPH10, MED26, SCFD2

Column: ncomms10153-s9.xlsx-DHS_I-Unnamed_11
Caption: Supplementary Data 8DNAse hypersensitivity data
Genes (8): MRAS, YAP1, RAF1, RNF207, NUCLEOLIN, NOLC1, MYBBP1A, MRTO4
